Paper: PMC12316906 (part 3 of 3)
Gene lists read by software from the paper's tables and supplementary files (Rummagene). Names were converted to human gene symbols, whatever the organism studied; row order is not kept.

Column: 41467_2025_62187_MOESM6_ESM.xlsx-MGE-IPC-Down_in_patient
Genes (70): ACTB, ADRA2A, ALKBH2, ARL4D, ATP2B2, ATP5F1D, BTG2, CALM2, CBX4, CCDC85B, CD63, CDKN1A, CLIC1, COMT, DDB2, EIF1AY, ETFB, FAM184B, FOS, GP1BB, GPR12, GTF2H2, H3-3B, ID1, ID4, IER2, IFI27L1, JUNB, KDM5B, KIF1A, MLLT6, MRPL40, MT-CO3, NFIB, NKAIN4, NME3, NR2F1, NR2F2, NTRK2, NUDT14, OGDH, PCDHGB6, PI4KA, PPP1R14A, PRELID1, QPRT, RAB4B, RANBP1, RASD1, RGS16, RPL18, RPS19, RPS23, RPS27L, RPS4X, RPS4Y1, SDR39U1, SEC11C, SFRP1, SIX3, SLC25A1, SLC25A37, SP9, STMN1, THAP7, TMSB10, TXNIP, UFD1, VAT1, ZMYND8

Column: 41467_2025_62187_MOESM6_ESM.xlsx-MGE-RG_IPC-DIV-Up_in_patient
Genes (95): BCL11A, BEND5, BEX1, BEX3, CDCA7, CDH2, CEBPZOS, CEMIP2, CENPN, CHL1, CLIC4, COTL1, CSRP2, DAAM1, DCLK1, DCX, DPYSL3, EFNB2, EHBP1, EIF1AX, FGF13, GAD2, GPCPD1, H1-0, H1-1, H2AC16, H2BC3, HMGB1, HMGN2, HNRNPA0, IGFBP2, ITGB8, JMJD1C, KCNQ2, KLHL13, KTN1, LRRTM3, MACROH2A1, MAP3K20, MARCKS, MOSPD1, MPHOSPH9, MRPL23, MSI2, MTRFR, MTSS1, MYEF2, NELL2, NKAIN3, NLGN4X, NMNAT3, NREP, NRIP1, NSG1, ODC1, OTX1, PAK3, PBRM1, PCDHB2, PKIA, PKIB, PLCB1, PPDPF, PRKDC, PRMT6, PTBP2, RBM3, RBMX, RBP1, RIPOR2, RMDN1, ROBO1, ROBO2, S100A10, SCG3, SCGN, SEMA5A, SEPTIN8, SERINC5, SLC25A29, SNTG1, SOBP, SOX11, STMN2, SUB1, SYT1, TAGLN3, TCF4, TOX3, UCHL1, VCAN, XRRA1, ZIC1, ZNF280D, ZNF737

Column: 41467_2025_62187_MOESM6_ESM.xlsx-MGE-RG_IPC-DIV-Down_in_patient
Genes (58): ANXA2, ASCL1, ATF7IP, BTG2, C19orf25, C22orf39, CALU, CD63, CDC45, CNTFR, COMT, DBNDD2, DGCR6, DGCR6L, DGCR8, DPPA4, DSTN, EIF1AY, FOS, FRMD4B, GNPDA1, GTF2H2, H3-3B, HIRA, HSPA5, IER2, JUNB, KRT10, MED9, MRPL40, NKAIN4, NME3, NR2F2, RANBP1, RASD1, REC8, RGS16, RPS23, RPS4X, RPS4Y1, SFRP1, SIGIRR, SIX3, SLC25A1, SLC7A6OS, SNAP29, TEDC1, THAP7, TIGAR, TMEM121, TMSB10, TOMM5, TRMT2A, TUBA1B, UFD1, VAX1, ZNF37A, ZNF726

Column: 41467_2025_62187_MOESM6_ESM.xlsx-nIN-Up_in_patient
Genes (51): ACTB, AFDN, BCL11B, BEX2, BEX3, CDH2, CEMIP2, CHL1, CKB, CNTNAP2, DCX, EPB41, FHL1, GPI, GPM6A, H1-0, H3-3A, HMGN2, HNRNPA0, IGFBP2, MARCKS, MED21, MRPL23, MT-ND1, NAP1L1, NKX2-1, NSG2, PCDH9, PCDHB2, PGK1, PLS3, PLXNA4, RNF169, ROBO1, RPRM, RUNX1T1, SCG5, SCGN, SLC4A4, SOX11, SPARCL1, SPOCK1, SST, TCEAL9, TIAM2, TMEFF2, TSC22D2, TUBB3, WSB1, XRRA1, ZNF300

Column: 41467_2025_62187_MOESM6_ESM.xlsx-nIN-Down_in_patient
Genes (50): ABRACL, ARID5B, ARPC5, CLIC1, COL9A3, COMT, CREB5, CXXC5, DDX39A, DGUOK, ETFB, FAM181B, GAD2, GP1BB, GTF2H2, H1-2, H1-3, H1-5, H2AC11, H2AZ1, H3-3B, HSPA1A, ID1, ID3, LDHB, LZTR1, MRPS6, MT-CO1, NR2F2, PAX6, PCP4, PI4KA, PRRX1, PSMA7, PTMA, RANBP1, RDX, RPL18, RPS4Y1, RRM1, SAMD11, SERTAD1, SFRP1, SLC25A37, SP9, TOB1, TOP2A, UNC5B, ZNF22, ZNF248

Column: 41467_2025_62187_MOESM6_ESM.xlsx-IN-CTX-up_in_patient
Genes (187): ACTB, AFDN, AKAP9, ARFGAP2, ARGLU1, ARID1B, ARMCX3, ATOSA, AUTS2, BAZ2B, BCL11A, BEX3, BTG1, CADPS, CALB2, CALM1, CCDC14, CCDC66, CCDC88A, CD46, CD47, CDCA7L, CDH2, CHL1, CITED2, CNTN4, DCLK1, DDX17, DDX5, DDX6, DLX1, DPP10, DPP6, DPYSL3, DTNA, DYNC1I2, EEF1A1, EFNB2, ELAPOR2, ETV1, FABP5, FABP7, FHL1, FJX1, FNBP1L, FRMPD4, FRY, FRYL, FSIP2, FTH1, FYN, GAPDH, GOLGA8A, GOLGA8B, GRIA2, GRM3, H1-0, HMGB1, HMGN1, HMGN2, HNRNPA0, HNRNPD, ID4, IGF1, IGFBP2, IL1RAPL2, JUN, JUND, KAT6B, KMT2A, KMT5B, LEPROT, MAGI2, MAP2, MAPK10, MARCKS, MEIS2, MPHOSPH9, MPPED2, MSI2, MXI1, MYEF2, MYL6, NAP1L4, NAV3, NGLY1, NREP, NRP2, NRXN1, NSG1, NUCLEOLIN, NUP160, OAZ2, ODF2L, OGA, PBX3, PCDH9, PCDHB2, PCM1, PDE4D, PEG3, PFN2, PGK1, PGM2L1, PHACTR1, PHF14, PHF6, PHLDA1, PKIA, PLCB1, PLCG2, PNISR, PNN, PRH1, PRKDC, PRP4K, PTBP2, PTN, PTPRD, RBFA, RBM26, RBM5, RBMX, RBP1, RERE, RIC3, RND3, ROBO1, RTF1, RUNX1T1, SARAF, SCG3, SCGN, SECISBP2, SENP7, SF1, SFPQ, SFXN1, SHTN1, SLC1A2, SMARCD1, SNTG1, SOX11, SOX5, SP8, SPARCL1, SRGAP2, SST, STMN2, SYNPR, SYTL5, TAGLN3, TCERG1L, TCF12, TIAM2, TLE1, TM2D3, TMSB10, TMSB4X, TNRC6B, TNRC6C, TOP2B, TRA2B, TRIM44, TUBB2B, TUBB3, TUT4, UBA6, UBB, UPF3A, VCAN, WSB1, XRRA1, YTHDC1, ZC2HC1A, ZEB2, ZFAND5, ZIC2, ZMYM2, ZNF254, ZNF292, ZNF300, ZNF717, ZNF737, ZNF83, ZNF91, ZSCAN18

Column: 41467_2025_62187_MOESM6_ESM.xlsx-IN-CTX-Down_in_patient
Genes (240): ACVR2A, ADRA2A, AMER2, ANK3, ANTKMT, APP, ARID5B, ARL6IP1, ARL6IP5, ARPC5, ARRDC4, ASCL1, ASXL1, ATP1B1, ATP1B3, ATP5F1D, ATP6AP2, ATP6V0B, ATP6V1G1, B2M, BASP1, BCHE, BMP7, CACNA2D3, CADM1, CAMK2N1, CAP2, CCDC85B, CCND2, CCT5, CD59, CD63, CDC42EP3, CDK6, CELF4, CELSR2, CHCHD7, CHD3, CHRDL1, CKB, CLIC1, CNTFR, COL9A2, COMMD2, COMT, CREB5, CRYAB, CUTA, CXCL14, CXXC4, CXXC5, DAB1, DDX24, DDX39A, DLK1, DNAJA1, DNAJC12, DOCK4, DOK5, DYNC1I1, EGLN3, ELP4, ENAH, EPHA4, EPHA7, EPHB1, EXOSC8, FAM13A, FAM171B, FAM181B, FAM184B, FDFT1, FDPS, FGD4, FOXG1, FRMD4A, FSD1, GABRA4, GAD2, GADD45G, GALNT13, GALNT14, GPC4, GPM6B, GPSM2, GRID2, GRK3, GSTP1, GTF2H2, H1-10, H1-2, H1-3, H1-4, H1-5, H2AC25, H2AZ1, H2BC8, HACD3, HMGN3, HSP90AA1, HSP90AB1, ID1, ID2, ID3, IDI1, IER2, IER3, IER5L, IK, IRF2BP2, IRF9, ISCA1, ITM2B, JUNB, KAZN, KCNG1, LAMP5, LAPTM4A, LDHB, LIX1, LMO3, LRRTM1, LTBP4, LZTR1, MAOA, MARCHF3, MDH1, MEF2C, MLLT3, MN1, MRPL40, MRPS6, MSX2, MT-CO2, MTSS1, NAPRT, NBDY, NCKAP1, NEGR1, NFE2L2, NME1, NME2, NME3, NNAT, NOG, NOP56, NPRL3, NR2F1, NR2F2, NTRK2, PALMD, PAX6, PCDH17, PCDH8, PCDHGB6, PCLO, PCP4, PDS5B, PDZRN3, PEG10, PGP, PGRMC1, PLD3, PLK2, PLP1, PPA1, PPFIBP1, PPP3CA, PRMT1, PSD3, PTMA, PTPRE, PTPRR, RAD23A, RANBP1, RBM24, RBMS3, RDX, RFC1, RNASET2, RNH1, RPN2, RPS27L, RSRC2, RTN4, SAMD11, SCG2, SEMA6A, SINHCAF, SLC25A37, SLC2A13, SLC32A1, SLC38A1, SLC44A1, SLC5A3, SLC6A1, SMAD9, SMARCA2, SNRPN, SNX7, SOX2, SOX4, SOX6, SP9, SPATA13, SPOCK3, SQLE, SRGAP1, SRPK2, SRSF11, SSBP2, SSTR2, ST6GAL2, STXBP6, SYT1, TCF4, TCIM, TECR, THAP7, TKT, TMEM70, TNFRSF10B, TPD52L1, TPGS2, TRIM8, TSPAN5, TSPO, TTR, TTYH1, TXNIP, UBC, UBE2QL1, UFD1, UNC5B, USP1, XPR1, ZMAT3, ZMYND8, ZNF37A, ZNF385B

Column: 41467_2025_62187_MOESM6_ESM.xlsx-IN-STR-up_in_patient
Genes (146): ACSL4, ACTB, ACVR2A, ADH5, ANKRD12, ARGLU1, ARK2C, ARL4C, ATP1A3, AUTS2, BCL11B, BEX4, BTG1, C11orf87, CADM2, CBLN2, CCNG2, CDH13, CDH2, CHL1, CNTN4, COL4A2, CTNNB1, D2HGDH, DCC, DCX, DDX3X, DPP6, DPYSL3, EFNB2, EIF1AX, EIF2S3, ELOVL6, ENO1, ENO2, EPB41, EPC1, ETFB, EVL, FABP5, FAT3, FRMD4B, FZD3, GAP43, GAPDH, GNPTAB, GOLGA8A, GOLGA8B, GPC1, GPI, H1-0, HLA-A, HNRNPA0, ICA1L, ID4, IGFBP2, INPP4A, KDM6B, KHDRBS3, KIF1B, LRCH2, LSAMP, MAPK10, MARCKS, MARCKSL1, MFSD8, MT-ND5, MTRFR, MXI1, MYT1L, NAP1L1, NCBP2, NFIA, NREP, NRXN1, NSG2, ODF2L, OGA, OLFM1, PAK2, PCDH11X, PCDHB2, PCP4, PDE4D, PDK1, PDRG1, PGAM1, PGK1, PGM2L1, PHF14, PHF6, PID1, PIK3R3, PKIA, PKM, PNISR, PNRC1, POU3F2, PRKDC, PRRC2B, RBM41, RBMX, RIC3, RPRM, RPS3A, SAT1, SCN3A, SIX3, SLC8A1, SORBS2, SOX11, SOX4, SRGAP3, STMN1, SYNCRIP, TAC1, TANC2, TLE4, TMSB15A, TMSB4X, TOP2B, TPI1, TRAPPC2, TRIM33, TUBA1A, TUBB, TUBB2B, TUBB3, VEGFA, WDR11, WSB1, XRRA1, YPEL1, YWHAZ, ZBTB20, ZEB2, ZFHX3, ZFHX4, ZNF286A, ZNF334, ZNF528, ZNF618, ZNF638, ZNF737, ZNF880, ZSCAN18

Column: 41467_2025_62187_MOESM6_ESM.xlsx-IN-STR-Down_in_patient
Genes (111): AHI1, AKAP12, AKAP8L, ARF4, ARID5B, ARL4A, ARL6IP1, ARL6IP5, ATIC, ATP1B1, ATP6V1G1, BRINP2, C1QTNF4, C1orf122, CALM1, CCDC85B, CCT3, CD63, COL9A2, COMT, CRYAB, CUTA, CXCL14, DAB1, DDX3Y, DGCR2, DGCR6L, DGCR8, DOK5, EID1, EIF1AY, ERBB4, GALNT14, GP1BB, GTF2H2, H1-2, H1-3, H1-5, H2AC6, H2BC15, H3-3B, HAGH, HMGN3, HOMER2, HSP90AB1, HSPA1A, IER2, ITM2B, LIX1, LUZP2, MARCHF3, MED10, MIA3, MRPL40, MRPS6, MSX2, MT-CO1, NEGR1, NETO2, NLGN4Y, NME3, NOL7, NR2F2, NRP2, NRXN3, NUDT5, PAX6, PBX3, PI4KA, PJA2, PRXL2A, RALYL, RANBP1, RBMS3, RNASEH2C, RPS4Y1, SEMA3C, SLC2A13, SNAP29, SPOCK3, SYT1, SYT10, TCEAL6, TCF4, TCHH, TERF2IP, THAP7, TMEM121, TMEM208, TMX4, TOGARAM1, TPM3, TSHZ1, TSPO, TUFM, UBB, UBE2QL1, UCHL1, UFD1, UFM1, USP9Y, VSTM2A, WSCD2, XPR1, ZNF22, ZNF248, ZNF37A, ZNF385B, ZNF540, ZNF559, ZNF608

Column: 41467_2025_62187_MOESM6_ESM.xlsx-Astrocyte-Up_in_patient
Genes (305): ABAT, ACTB, ACYP2, ADAM17, ADD3, AIG1, AK4, ALG13, AMER2, AMMECR1, ANOS1, AP1S2, APC, APLN, APP, AQP4, ARGLU1, ARHGEF6, ATP1B2, ATP6V1C2, B2M, BCAN, BEX1, BEX2, BEX3, BEX4, BORCS7, BPNT2, BST2, C1S, CACNB2, CADM2, CALM1, CALY, CAPN3, CAT, CDH6, CFI, CHL1, CHM, CITED4, CNOT4, COL4A5, COL4A6, CPE, CPEB4, CRISPLD1, CROT, CSPG5, CTSH, CTSL, CTXND1, CYP51A1, DAAM2, DCLK1, DCT, DDHD1, DDR2, DDX17, DDX39B, DDX5, DIPK1C, DNER, DPP6, DPP7, ECEL1, EDNRB, EEF1A1, EEF1AKMT2, EEPD1, EGF, EIF2AK3, EIF4G2, ENTREP1, EPCIP, EPHB1, EZR, F3, FADS1, FAM107A, FAM199X, FHL1, FKBP9, FRZB, FTH1, FUNDC1, FUS, FXYD6, FZD2, GABBR2, GABRB1, GAPDH, GATD3, GATM, GCA, GJA1, GLUD1, GPC1, GPM6A, GPM6B, GPR137B, GTF2F2, H1-0, HEPACAM, HEPN1, HES4, HEY1, HLA-A, HLA-B, HLA-C, HMGCS1, HMGN2, HSD17B12, ID3, IDH1, IGFBP5, IL33, INPP4A, ITGA6, ITGAV, JUN, KANSL1, KCNH7, KCTD16, KDELR2, KLHDC8B, LAMP1, LAMP2, LAMP5, LHFPL6, LRFN4, LRIG1, LRP6, LRPAP1, LRRC3B, LRRTM2, LSAMP, MATN2, MGAT4C, MGLL, MID1IP1, MLC1, MMGT1, MMP15, MORF4L2, MPHOSPH9, MPPED2, MSMO1, MT-ND5, MT1E, MT1F, MT1G, MT1X, MTRFR, MYH14, NAP1L3, NBPF1, NCAM1, NCAN, NCKAP5, NFASC, NFIA, NKAIN3, NPNT, NRBP2, NRP2, NRXN1, NSG1, NTM, NUPR1, OGFRL1, OTX1, PAQR6, PAQR8, PCDHB2, PCSK1N, PDE4B, PDLIM5, PDPN, PDRG1, PEG3, PFKFB2, PGK1, PGRMC2, PHF14, PHKB, PHYHIPL, PKIB, PLAGL1, PLCB1, PLP1, PLPP3, PODXL2, PON2, PPP1CB, PRKDC, PRMT2, PRNP, PRPH, PRR5L, PSAT1, PSMD10, PTBP2, PTN, PTPRN2, PTPRZ1, RASGRF1, RASGRP1, RBBP7, RBM39, RDH11, RFXANK, RHBDL3, RIC3, RO60, ROBO2, RPE65, RPL23A, RPL26, RPL3, RPL41, RPL7A, RPS3A, RTN1, S100A10, S100A16, SCAMP1, SCD5, SCG3, SCRG1, SDC3, SEC62, SEMA5A, SERPINF1, SEZ6L, SFPQ, SH3BGR, SHISA3, SHISA6, SLC16A1, SLC16A3, SLC25A33, SLC2A1, SLC39A12, SLC3A2, SLC4A4, SLC7A11, SLC9A6, SLITRK5, SMARCA1, SNORC, SON, SORCS3, SOX4, SOX9, SPAG7, SPARCL1, SPECC1, SPOCK1, SPON1, SPOP, SRSF3, SSBP1, STAG2, STMN2, SYNE2, SYNM, SYT1, SYT14, TCEAL3, TCEAL4, TCEAL7, TCEAL8, TCEAL9, TIMP2, TIMP3, TMED10, TMEM107, TMEM123, TMEM132B, TMEM176A, TMEM176B, TMEM190, TMEM38B, TMOD2, TNC, TNIK, TTLL4, TTYH1, TUBA1C, TUBB3, UBB, UBE3A, UGP2, VAMP2, VEGFA, VPS13C, WLS, WSB1, XPA, XRRA1, YWHAE, ZIM2, ZNF302, ZNF667

Column: 41467_2025_62187_MOESM6_ESM.xlsx-Astrocyte-Down_in_patient
Genes (302): ADAMTS3, ADAMTS6, ADI1, ANXA1, APIP, APOE, ARF4, ARG2, ARHGAP29, ARHGDIG, ARL1, ARL6IP5, ATP1A1, ATP1B1, ATP1B3, ATP6V0B, BAALC, BBOX1, BMP5, BTG1, BTG2, BTG3, C14orf119, C16orf86, C1QL1, C1orf21, CALD1, CAMK2D, CAP2, CAV1, CAVIN2, CCDC85B, CCL2, CCND1, CD59, CD63, CD82, CDKN1A, CEBPD, CFAP36, CHMP2A, CHPF, CHRNB1, CKS2, CLDN5, CNTFR, CNTNAP2, COBL, COMT, COQ9, COX14, COX7A2L, CP, CPNE3, CRABP2, CRYAB, CRYL1, CSTPP1, CTSF, CUTC, CXCL14, CXorf38, CYB5R1, CYC1, CYSTM1, DAAM1, DBNDD2, DCN, DDIT3, DEK, DGUOK, DHPS, DIAPH1, DKK1, DMRT3, DNAJC12, DPYSL3, DRAXIN, ECH1, EFCC1, EIF1AY, EMC2, EMP3, EPHA3, ERBB4, EXOSC7, FAM181A, FAM184B, FAM32A, FAM89A, FBXO2, FDFT1, FEZF2, FJX1, FSCN1, GADD45A, GADD45B, GALK1, GCHFR, GET1, GGCT, GGH, GLIPR2, GNAS, GNPDA1, GPR37L1, GRID2, GSN, GSX2, GTF2H2, H1-2, H1-3, H1-4, H2AC6, H2AJ, H2AZ1, H3-3B, HAGH, HAGHL, HDIP1, HSPA2, HSPB1, HTRA1, ID4, IER2, IER5, IER5L, IFI27L1, IFIT1, IFIT2, IFITM1, IGF2BP2, IMPA2, INPP1, IRS2, IRX1, IRX3, IRX5, ISCU, ISOC2, ISYNA1, JAG1, JAM2, JUNB, KCNK10, KIF5C, LGALS3, LMCD1, LMO2, LPL, LSM10, MACROH2A1, MALSU1, MAN1A1, MAOA, MAP2, MARCHF2, MCTP1, MDH1, MED15, MGAT4B, MGST1, MIF4GD, MRPL38, MRPL40, MRPS5, MRPS6, MS4A8, MSRA, MT-CYB, MT3, MTCH1, MVB12A, MXRA7, MYL12A, MYLK, MYOM2, NAPRT, NDUFA13, NDUFA8, NDUFAF3, NDUFB5, NDUFS2, NDUFS8, NEDD8, NKAIN4, NMB, NME3, NNAT, NR2F1, NR2F2, NRCAM, NRN1, NTRK2, NUDT22, NUDT8, OAF, OBSL1, OPTN, P3H4, P4HTM, PAPOLA, PAX3, PAX6, PDE1A, PDHA1, PDLIM4, PEBP4, PEX39, PGM2L1, PGRMC1, PIR, PLAAT3, PLAT, PLEKHA5, PLPP1, PLS3, PPP1R14A, PPP1R1A, PRCP, PRDX2, PRDX5, PTGDS, PTMA, QPRT, RANBP1, RASD1, RASSF4, RBM24, RBPJ, RGCC, RGS20, RGS3, RHOC, RIN2, RIPK2, RNASEK, RND2, RND3, RPS27L, RPS5, RRAS, RSPO2, RSPO3, RTN4R, S100A4, S100A6, SALL1, SARAF, SAT1, SERPINE2, SERPINI1, SH3BGRL3, SLC25A1, SLC25A18, SLC29A2, SLC2A3, SLC5A3, SLCO3A1, SMS, SMYD3, SNCA, SNCG, SNRPN, SOX13, SQSTM1, STARD3, SVIL, SYNGR1, TAGLN2, TAGLN3, TAOK3, TCIM, TECR, TGFB2, THAP7, TLE1, TMCC3, TMED4, TMEM121, TMEM158, TMSB4X, TNFRSF11B, TPBG, TPD52L1, TPM1, TRH, TSPAN13, TSPAN15, TSPO, TTR, TUBA4A, UFD1, UQCRFS1, VAMP5, VIPR2, WNT2B, WNT7B, ZFP36L1, ZIC2, ZNF226, ZNF229

Column: 41467_2025_62187_MOESM6_ESM.xlsx-Choroid-primerid
Genes (7): CLDN5, COMT, IFI27L1, RAB13, SLC25A1, SLC25A6, UFD1

Column: 41467_2025_62187_MOESM9_ESM.xlsx-scWGCNA_modules-module2
Genes (75): ASCL1, ASPM, ATAD2, AURKA, AURKB, BIRC5, C1QL1, CCN1, CCNA2, CCNB1, CCNB2, CDC20, CDCA3, CDCA8, CDK1, CENPA, CENPE, CENPF, CENPU, CENPW, CKAP2L, CKS2, CLSPN, DLGAP5, ESCO2, GAS2L3, GTSE1, H1-3, H1-4, H1-5, H2AC11, H3C2, HMMR, HSPA6, IQGAP2, KIF11, KIF15, KIF23, KIF2C, KIFC1, KNL1, MAD2L1, MIS18BP1, MKI67, MXD3, NDC80, NEK2, NUF2, NUSAP1, PBK, PCLAF, PENK, PIF1, PIMREG, PLK1, PRC1, RAD51AP1, RPS20, RRM2, SFRP2, SGO1, SGO2, SMC4, SOX6, SPC25, TACC3, TOP2A, TPX2, TROAP, TUBA1B, TUBA1C, UBE2C, UBE2S, ZNF878, ZWINT

Column: 41467_2025_62187_MOESM9_ESM.xlsx-scWGCNA_modules-module_3
Genes (53): ANK3, ARPP21, BCL11A, BCL11B, BHLHE22, C11orf96, CALY, CAMKV, CDH7, CELF4, CPE, CRYM, CSRP2, ELAVL4, FBXO2, GRIA2, GUCY1A1, IGFBP5, IGFBPL1, KHDRBS3, NCAN, NEFM, NELL2, NEUROD1, NEUROD2, NEUROD6, NFIA, NFIB, NNAT, NPTX1, NRN1, NRP2, NRXN1, NSG2, NTS, OLFM1, PDE1A, PLXNA2, RUNX1T1, SCG3, SCG5, SERPINI1, SEZ6L2, SHTN1, SLA, SOX4, SSTR2, STMN4, SYT1, SYT4, TAGLN3, ZBTB18, ZEB2

Column: 41467_2025_62187_MOESM9_ESM.xlsx-scWGCNA_modules-module_4
Genes (25): BEX1, CALB2, CAMK2N1, CD24, CDKN2D, CNIH2, CNTNAP2, CRMP1, DCX, GAP43, GPM6A, INA, MAPT, MLLT11, MYT1L, NSG1, PCSK1N, RTN1, SNCA, STMN2, TBR1, THSD7A, TTC9B, TUBB2A, TUBB3

Column: 41467_2025_62187_MOESM9_ESM.xlsx-scWGCNA_modules-module_9
Genes (104): AMBN, ANXA2, ANXA5, ARX, B2M, B3GAT2, BCAN, BNIP3, BST2, BTG1, BTG2, CCND1, CD63, CD99, CDK2AP1, CDO1, CKS1B, CLU, CRABP2, DBI, DOK5, EGR1, EMP3, EMX2, ENO1, EZR, F3, FABP7, FAM107A, FAM162A, FGFBP3, FOS, GAS1, GATM, GINS2, GNG5, GPC3, GPM6B, H1-2, H2AX, HELLS, HES1, HES4, HES5, HEY1, HMGA2, HMGB2, HMGN2, HOPX, HTRA1, ID4, IER2, IFI44L, IFITM3, IGFBP2, JUN, LDHA, LHX2, LIX1, MASP1, MDK, MEIS2, METRN, NES, OLFM3, P4HA1, PAX6, PCSK9, PHGDH, PHLDA1, PLPP3, PON2, POU3F3, PTN, PTPRZ1, PTTG1, QKI, RASGRP1, RPS27L, RPS6, SAT1, SEMA5A, SFRP1, SLC1A3, SNCG, SOX2, SOX3, SOX9, SP8, SPARC, SYNE2, TCF4, TCIM, TIMP1, TKTL1, TMEM123, TTYH1, TXNIP, TYMS, VCAN, VIM, ZFHX4, ZFP36L1, ZFP36L2

Column: 41467_2025_62187_MOESM10_ESM.xlsx-DEGs_overlap_target_genes-Differentially_expressed_genes_overlapping_with_target_genes_of_differentially_expressed_miRNAs
Genes (41): ASPM, BAZ1A, CADM1, CCAR2, CCND2, CCNF, CENPE, CKAP2, CKB, CTSC, DDX3Y, DNMT1, EIF4A1, FDFT1, GPATCH2L, GSE1, HMGA2, HMGN2, HNRNPH3, KIF18B, LBR, LDLR, MPDZ, NRARP, PEG3, PHGDH, POU3F1, PUM2, RASGRP1, RPL13, RPL29, RPL34, RSF1, SFPQ, SLCO5A1, SRSF2, SRSF7, TCF3, TOP2A, VIM, ZNF736

Column: 41467_2025_62187_MOESM10_ESM.xlsx-DEGs_overlap_target_genes-Unnamed_1
Genes (33): ANXA2, ATP6AP2, CD63, CDC42, CDKN1A, CLDND1, DDIT4, DGCR8, EFNB1, IER2, ITM2C, KIF1A, LIFR, LY6H, LZTR1, MED15, P4HA1, PCDH11X, PEG10, PLAT, PON2, RAB3GAP2, SEC62, SIRAL2, SLC2A3, SLC8A1, SOX6, TAGLN2, TCEA1, TMEM121, UFD1, VEGFA, ZMAT3

Column: 41467_2025_62187_MOESM10_ESM.xlsx-DEGs_overlap_target_genes-Unnamed_3
Genes (145): ACTB, ACTG1, AGO1, AGO3, AMH, ANKRD36C, ARGLU1, ARHGAP21, ARID1B, ATRX, BASP1, BAZ1A, BPTF, CADM1, CADM4, CCND1, CCND2, CCNY, CEP78, CHEK1, CHML, CKB, COL9A1, CREB5, CTSC, DCTPP1, DDHD1, DDX17, DEGS1, DHCR24, DYRK2, E2F1, EIF4A1, EIF4EBP1, EMC10, ENO1, EZH2, FADS1, FDFT1, FDPS, FJX1, FOXP1, FSIP2, FUS, G3BP1, GAPDH, GINS2, GLUL, GOLGA8A, GSE1, HACD3, HDAC2, HES1, HMGA2, HMGB1, HMGN2, HNRNPA2B1, HNRNPH1, HNRNPH3, HNRNPK, HNRNPM, HSP90AA1, ID4, IFI44L, ILF3, INTU, IPO9, IVNS1ABP, KDM1A, LBR, LEF1, MAP4K4, MAT2A, MAZ, MCM7, MEX3A, MMS22L, MPDZ, NAV1, NFIA, NFIX, NHLRC3, NPDC1, NRARP, NTRK3, NUCLEOLIN, OGFRL1, PABPN1, PARP1, PAX6, PDIA6, PEG3, PGK1, PHGDH, PKM, PNN, POGZ, POU2F1, POU3F1, PRKCB, PRRT2, PTMA, RASGRP1, RBM4, RBM41, RHOBTB3, RPN2, RSF1, RYK, SBF2, SERBP1, SF1, SFPQ, SHISA2, SLCO5A1, SLITRK5, SOX11, SOX12, SRGAP1, SRRM2, SRSF2, SRSF3, SRSF7, SSRP1, STMN1, SYNCRIP, TCF4, TFAP2C, TMEM80, TRIM28, TSEN2, TSHZ2, U2SURP, VIM, VPS28, WSB1, XRCC2, YWHAQ, ZFP36L1, ZKSCAN1, ZNF22, ZNF326, ZNF704, ZNF714, ZNF736

Column: 41467_2025_62187_MOESM10_ESM.xlsx-DEGs_overlap_target_genes-Unnamed_4
Genes (52): AFF4, ANXA2, APC, ARF1, ARF4, ASCC3, ATAD3C, ATP6AP2, BBC3, BTG2, BTG3, CDC42, CDKN1A, CXorf38, DDIT4, DDX24, DGCR8, EIF1, HSP90B1, HSPA5, IER2, ITM2C, KIF1A, KIF5C, KLF6, KPNA1, LIFR, LY6H, MED10, NDFIP1, P4HA1, PHLDA3, PLAT, PTAR1, RAB6A, SARAF, SEC31A, SEC62, SIRAL2, SLC16A1, SLC2A3, SSR1, SYT1, TAGLN2, TCEA1, TMEM121, TOB1, TUBB2A, VEGFA, ZMAT3, ZNF248, ZNF562

Column: 41467_2025_62187_MOESM10_ESM.xlsx-DEGs_overlap_target_genes-Unnamed_6
Genes (117): ABRACL, ACTB, ACTG1, AMH, AMOTL2, ARHGAP21, BAZ1A, C1orf115, CADPS, CCDC88A, CCNY, CELSR2, CHD7, CHST11, CORO2B, CSNK1E, DDR1, DLL1, DNAJA1, EMC10, EPHB2, EWSR1, FADS1, FDFT1, FJX1, FNDC5, FUS, FYN, GAA, GOLGA8A, GSE1, HMGB1, HMGN2, HNRNPU, IER5, KIF19, KIF5B, KLF13, LGALS3BP, MAP4K4, MEX3A, MIDN, NAP1L1, NAV1, NELL2, NEUROD1, NFIA, NFIC, NHSL1, NPTX1, NPTX2, NUDT3, NUP160, NYAP2, PCDH9, PDIA6, PEG3, PGK1, PHGDH, PTMA, PTPA, RASGRP1, RB1CC1, RBM4, RBM41, RGMB, RHOBTB3, RPL15, RPN2, RSF1, RYK, SBF2, SECISBP2, SERBP1, SF1, SFPQ, SHISA2, SLCO5A1, SLITRK5, SORBS2, SOX11, SOX12, SOX4, SRGAP1, SRRM2, SRSF2, SRSF3, SRSF7, SSRP1, SSTR2, STMN1, SYNCRIP, TAX1BP3, TCF3, TCF4, TFAP2C, TMEM80, TP53I11, TRIM28, TSEN2, TSHZ2, U2SURP, VEZF1, VIM, VPS28, WSB1, XRCC2, YWHAQ, ZFP36L1, ZKSCAN1, ZNF22, ZNF292, ZNF326, ZNF516, ZNF704, ZNF714, ZNF736

Column: 41467_2025_62187_MOESM10_ESM.xlsx-DEGs_overlap_target_genes-Unnamed_7
Genes (22): AAK1, ATP6AP2, CDC42, DDX18, DGCR8, DPYSL2, HLA-B, KANSL1, LZTR1, MGRN1, NDFIP1, NOVA1, NUCKS1, PEG10, RPL13, SEC62, SIRAL2, SLC2A3, TMBIM6, TMEM121, UBQLN2, UFD1

Column: 41467_2025_62187_MOESM10_ESM.xlsx-DEGs_overlap_target_genes-Unnamed_9
Genes (120): ACAP3, ADARB1, ANKRD11, ARHGAP21, ATXN2, BAZ1A, CAMK2D, CD46, CHL1, CKB, CNTNAP2, CSPP1, DNAJA1, EEF1A1, EMC10, EPHA4, FADS1, FJX1, FKBP4, FSIP2, GOLGA8A, GSE1, HACD3, HMGN2, HNRNPA2B1, HNRNPDL, HSP90AA1, KDM1A, KIF5B, KMT2A, KMT2B, MAP4K4, MAZ, MCM7, MEX3A, MMS22L, MPDZ, MRPL42, NAV1, NFIA, NFIX, NHLH2, NHLRC3, NPDC1, NPTX2, NRARP, NTRK3, NUCLEOLIN, OGFRL1, PABPN1, PARP1, PAX6, PCDH9, PCP4, PDIA6, PDS5B, PEG3, PGK1, PHGDH, PKM, PNN, POGZ, POU2F1, POU3F1, PRKCB, PRRT2, PTMA, QPRT, RASGRP1, RBM4, RBM41, RHOBTB3, RPN2, RSF1, RYK, SBF2, SCAMP4, SECISBP2, SERBP1, SF1, SFPQ, SHISA2, SLCO5A1, SLITRK5, SOX11, SOX12, SOX4, SRGAP1, SRRM2, SRSF2, SRSF3, SRSF7, SSRP1, SSTR2, STMN1, SYNCRIP, TCF4, TFAP2C, TMEM59, TMEM80, TRIM28, TSEN2, TSHZ2, U2SURP, VIM, VPS28, WSB1, XRCC2, YWHAQ, ZFP36L1, ZKSCAN1, ZMYM2, ZNF208, ZNF22, ZNF326, ZNF518A, ZNF704, ZNF714, ZNF736, ZNF75A

Column: 41467_2025_62187_MOESM10_ESM.xlsx-DEGs_overlap_target_genes-Unnamed_10
Genes (49): AAK1, ARL6IP1, ATP6AP1, ATP6AP2, BCLAF3, BHLHE22, CD200, DDIT4, DDX18, DDX24, DGCR8, DLX6, DST, DYNC1H1, DYNC1LI2, EIF1AX, EIF2S3, GAD2, HLA-C, INTU, KANSL1, LRCH2, LY6H, LZTR1, METAP2, MGRN1, MYOM2, NDFIP1, NOVA1, NTM, PEG10, RBBP7, RBFOX2, RNF145, RTN4, SEC62, SIRAL2, SLC2A3, SLC39A10, SP140L, SPOCK2, TMEM121, TMEM97, TNRC6B, UBE2G2, USP9X, ZNF431, ZNF562, ZRANB2
